Paper: PMC13508445
Source: Rummagene, which extracts columns of genes from supplementary tables. Genes are given as human symbols even where the study used another organism, and not in the table's order.

Column: v1.xml-Table_1-MG_Group
Genes (20): CCN5, CD55, CHAD, CHRDL1, CILP2, FBLN5, GALNT1, HS1BP3, HSP90AA1, MMP3, PCMT1, RAB14, RDX, RNASET2, RPS3, RPS3A, SELL, SPP2, SVEP1, VAPB

Column: 12967_2026_8458_MOESM4_ESM.pdf-0-CCN5
Genes (10): CCN5, CD55, CHAD, CHRDL1, HS1BP3, HSP90AA1, PCMT1, RNASET2, SELL, SVEP1

Column: 12967_2026_8458_MOESM5_ESM.xlsx-S_Table_2-MG_vs_HC
Genes (383): ACP1, ACTN1, ACYP1, AGFG1, AHSA1, AIDA, AIF1, AK1, AK2, AKR7A2, ALYREF, APBB1IP, APEX1, APRT, ARAP1, ARF4, ARF5, ARHGAP18, ARHGAP9, ARHGDIA, ARHGDIB, ARHGEF1, ARPC1B, BACC1, BIN2, BOLA2, BROX, BTK, BZW2, CA1, CA2, CAB39, CALD1, CAP1, CAPNS1, CAPZA1, CAPZB, CAST, CAVIN2, CBR3, CBX3, CCDC80, CCT2, CCT5, CCT6A, CCT7, CCT8, CDC37, CELF2, CFL1, CHAD, CHGA, CHMP2A, CHMP4B, CHRDL1, CKAP5, CKM, CLIC1, CLINT1, CMPK1, CNKSR3, CNN2, CNP, CNTN1, COL1A2, COL4A2, CORO1A, CORO1B, CORO1C, CRKL, CSK, CSRP1, CTTN, CYRIB, CYTH1, DBNL, DCUN1D1, DDI2, DDX17, DDX39A, DDX3X, DEFA1, DHX9, DIAPH1, DMTN, DOK2, DOK3, DSTN, DTD1, DUSP3, DYNLRB2, EEF1B2, EEF1D, EEF1G, EHD1, EIF1AY, EIF2S1, EIF2S2, EIF2S3, EIF4A1, EIF4E, EIF4H, EIF5, EIF5A, ENSA, ERP29, ESYT1, EWSR1, FAM107B, FERMT3, FGL1, FHL1, FKBP1A, FKBP2, FKBP3, FLII, FLNA, FN1, FNBP1, FNBP1L, FUS, FYB1, G3BP1, G6PD, GAPDH, GCA, GCLM, GLRX3, GMFG, GMPPB, GNAI2, GRAP2, GRB2, GRHPR, H1-0, H1-10, H1-4, H1-5, H2AC20, H2AZ1, H2BC12, H3C15, HAGH, HCLS1, HDGF, HINT1, HMGB1, HMGB2, HNRNPA2B1, HNRNPA3, HNRNPC, HNRNPD, HNRNPH1, HNRNPL, HNRNPR, HNRNPU, HP1BP3, HPCAL1, HPRT1, HS1BP3, HSP90AA1, HSPA1A, ILK, INF2, IQGAP1, IST1, ITGB2, KHDRBS1, LASP1, LCP2, LGALSL, LIMS1, LRRC47, LRRC57, LRRC59, LSP1, LTBP2, LY6G6F, LYN, LYPLA1, MACROH2A1, MAPK1IP1L, MAPK3, MAPRE1, MAPRE2, METAP1, MGLL, MGP, MIF, MLKL, MMP8, MNDA, MOB1B, MPIG6B, MPP1, MPST, MTHFS, MTPN, MYL12B, MYL6, MYLK, NANS, NCF1, NCF2, NCF4, NCK2, NEXN, NHERF1, NME2, NPNT, NRAS, NSF, NSFL1C, NT5C3A, NUDC, OSTF1, OXSR1, PA2G4, PABPC1, PACSIN2, PADI4, PAFAH1B1, PAFAH1B3, PARK7, PARVB, PCBP1, PCBP2, PDCD10, PDCD6IP, PDIA5, PDLIM1, PDLIM7, PEBP1, PFN1, PGD, PGK1, PGM1, PIN1, PIN4, PIP4K2A, PITHD1, PKM, PLCB2, PLEC, PLEK, PLIN3, PLPBP, PMVK, PNP, PPA1, PPME1, PPP1CA, PPP1CC, PPP1R12A, PPP5C, PRDX5, PRKAR1A, PRKCD, PRPSAP2, PSMD4, PSMF1, PSTPIP2, PTBP1, PTK2, PTPA, PTPN1, PTPN11, PTPN6, PYCARD, RAB10, RAB11A, RAB14, RAB1B, RAB27B, RAB32, RAB5C, RAB7A, RAB8A, RAB8B, RAC1, RAC2, RALB, RALYL, RANBP1, RAP1B, RBMX, RBPMS2, RELN, RGS10, RGS18, RHOA, RHOG, RNH1, ROCK2, RPL12, RPL13, RPL23A, RPL30, RPS10, RPS12, RSU1, S100A12, S100A6, S100A8, S100A9, S100P, SAA1, SAR1A, SARS1, SCIN, SEC31A, SEPTIN2, SEPTIN6, SERPINB1, SERPINB9, SFPQ, SKAP2, SLC4A1, SNCA, SNX3, SPP1, SPTBN1, SRC, SRP14, SRSF1, SRSF3, SSB, ST13, STAM2, STIP1, STK24, STK26, STK4, STX12, STX7, STXBP2, SUB1, SULT1A1, SUMO2, SYK, SYNCRIP, SYTL4, TACC1, TAGLN2, TAOK3, TBCA, TES, TJP2, TLN1, TMOD3, TMPO, TMSB4X, TNFAIP8, TPD52L2, TPM3, TPM4, TPT1, TRIM25, TUBA3C, TUBA4A, TUBB, TUBB1, TWF2, UBE2L3, UBE2M, UBE2N, UBE2O, UBE2V1, UBXN1, UFC1, UFM1, USP14, VAPA, VAPB, VASP, VTA1, WAS, WDR1, WDR44, WIPF1, YARS1, YOD1, ZYX

Column: 12967_2026_8458_MOESM5_ESM.xlsx-S_Table_2-MG_On_Prednisone_vs_HC
Genes (402): ACP1, ACTN1, ACYP1, AGFG1, AHSA1, AIDA, AIF1, AK1, AK2, AKR7A2, ALYREF, APBB1IP, APEX1, APRT, ARAP1, ARF4, ARF5, ARHGAP18, ARHGAP9, ARHGDIA, ARHGDIB, ARHGEF1, ARPC1B, BACC1, BID, BIN2, BOLA2, BROX, BTK, BZW2, CA1, CA2, CAB39, CALD1, CAP1, CAPZA1, CAPZB, CAST, CAVIN2, CBR3, CBX3, CCDC80, CCT2, CCT5, CCT6A, CCT7, CCT8, CD40LG, CDC37, CELF2, CFL1, CHAD, CHGA, CHMP2A, CHMP4B, CHRDL1, CKAP5, CKM, CLIC1, CLINT1, CMPK1, CNKSR3, CNN2, CNP, CNTN1, COL1A2, COL4A2, CORO1A, CORO1B, CORO1C, CRKL, CSK, CSRP1, CTTN, CYRIB, CYTH1, DBNL, DCUN1D1, DDI2, DDX17, DDX39A, DDX3X, DEFA1, DHX9, DIAPH1, DMTN, DOK2, DOK3, DSTN, DTD1, DUSP3, DYNLRB2, EEF1A1, EEF1B2, EEF1D, EEF1G, EFHD2, EHD1, EIF1AY, EIF2AK2, EIF2S1, EIF2S2, EIF2S3, EIF4A1, EIF4E, EIF4H, EIF5, EIF5A, EMILIN1, ENSA, ERP29, ESYT1, EWSR1, FAM107B, FEN1, FERMT3, FGL1, FHL1, FKBP1A, FKBP2, FKBP3, FLII, FLNA, FN1, FNBP1, FNBP1L, FUBP1, FUS, FYB1, G3BP1, G6PD, GAPDH, GCA, GCLM, GLRX3, GMFG, GMPPB, GNAI2, GRAP2, GRB2, GRHPR, H1-0, H1-10, H1-4, H1-5, H2AC20, H2AZ1, H2BC12, HAGH, HCLS1, HDGF, HINT1, HMGB1, HMGB2, HNRNPA2B1, HNRNPA3, HNRNPAB, HNRNPC, HNRNPD, HNRNPH1, HNRNPL, HNRNPR, HNRNPU, HP1BP3, HPCAL1, HPRT1, HS1BP3, HSP90AA1, HSPA1A, ILK, INF2, IQGAP1, IST1, ITGAM, KHDRBS1, LASP1, LCP2, LGALSL, LIMS1, LRRC47, LRRC57, LRRC59, LSP1, LTBP2, LXN, LY6G6F, LYN, LYPLA1, MACROH2A1, MANF, MAPK1IP1L, MAPK3, MAPRE1, MAPRE2, METAP1, MGLL, MGP, MIF, MLKL, MMP1, MMP3, MMP8, MNDA, MOB1B, MPIG6B, MPP1, MTHFS, MTPN, MYL12B, MYL6, MYLK, NAMPT, NANS, NCF1, NCF2, NCF4, NCK2, NEXN, NHERF1, NME2, NPNT, NRAS, NSF, NSFL1C, NT5C3A, NUDC, OSTF1, OXSR1, PA2G4, PABPC1, PACSIN2, PADI4, PAFAH1B1, PAFAH1B3, PARK7, PARVB, PCBP1, PCBP2, PCMT1, PDCD10, PDCD6IP, PDIA5, PDLIM1, PDLIM7, PEBP1, PFN1, PGD, PGK1, PGM1, PIN1, PIN4, PIP4K2A, PITHD1, PKM, PLCB2, PLEC, PLEK, PLPBP, PMVK, PNP, PPA1, PPME1, PPP1CA, PPP1CC, PPP1R12A, PPP5C, PRDX5, PRKAR1A, PRKCD, PRPSAP2, PSAPL1, PSMD4, PSMF1, PSTPIP2, PTBP1, PTK2, PTPA, PTPN1, PTPN11, PTPN6, PXDN, PYCARD, RAB10, RAB11A, RAB14, RAB1B, RAB27B, RAB32, RAB5C, RAB7A, RAB8A, RAB8B, RAC1, RAC2, RALB, RALYL, RAN, RANBP1, RAP1B, RBMX, RBPMS2, RELN, RGS10, RGS18, RHOA, RHOG, RNH1, ROCK2, RPL12, RPL13, RPL23A, RPL30, RPS10, RPS12, RPS7, RSU1, S100A11, S100A12, S100A4, S100A6, S100A8, S100A9, S100P, SAA1, SAR1A, SARNP, SARS1, SEC31A, SELP, SEPTIN2, SEPTIN6, SERPINB1, SERPINB9, SFPQ, SKAP2, SLC4A1, SNCA, SNX3, SPP1, SPTBN1, SRC, SRP14, SRSF1, SRSF3, SSB, ST13, STAM2, STIP1, STK24, STK26, STK4, STX12, STX7, STXBP2, SUB1, SULT1A1, SUMO2, SYK, SYNCRIP, SYTL4, TACC1, TAGLN2, TAOK3, TBCA, TES, TJP2, TLN1, TMOD3, TMPO, TMSB4X, TNFAIP8, TPD52L2, TPM3, TPM4, TPT1, TRIM25, TUBB, TUBB1, TWF2, TXNDC5, UBE2L3, UBE2M, UBE2N, UBE2O, UBE2V1, UBXN1, UFC1, UFM1, USP14, VAPA, VAPB, VASP, VAV1, VIM, VTA1, WAS, WDR1, WDR44, WIPF1, YARS1, YOD1, ZYX

Column: 12967_2026_8458_MOESM5_ESM.xlsx-S_Table_2-MG_Not_on_Prednisone_vs_HC
Genes (278): ACTN1, ACYP1, ADIPOQ, AGXT, AHSA1, AK2, AKR7A2, ALYREF, ANK1, APEX1, APRT, ARF4, ARF5, ARHGAP18, ARHGDIB, ARHGEF1, BIN2, BTK, BZW2, C4A, CALD1, CAP1, CAPZA1, CAPZB, CAVIN2, CBR3, CCT5, CCT6A, CCT7, CCT8, CDC37, CELF2, CFL1, CHGA, CHMP2A, CHMP4B, CKAP5, CLIC1, CLINT1, CMPK1, CNN2, CNP, CNTN1, COL1A2, CORO1A, CORO1B, CORO1C, CRKL, CSK, CSRP1, CTTN, DBNL, DCUN1D1, DDI2, DDX39A, DDX3X, DIAPH1, DMTN, DOK2, DOK3, DSTN, DTD1, DUSP3, DYNLRB2, EEF1B2, EEF1D, EEF1G, EHD1, EIF1AY, EIF2S1, EIF2S2, EIF2S3, EIF4A1, EIF4H, EIF5, ENSA, ERP29, ESYT1, FAM107B, FERMT3, FGL1, FHL1, FKBP1A, FKBP2, FKBP3, FLII, FLNA, FN1, FNBP1, FYB1, G3BP1, GCLM, GLRX3, GMFG, GRAP2, GRB2, H1-10, H1-5, H3C15, HAGH, HCLS1, HDGF, HINT1, HNRNPA2B1, HNRNPR, HPCAL1, HPRT1, ILK, INF2, INHBB, IST1, ITGB2, LASP1, LCP2, LGALSL, LIMS1, LRRC47, LRRC57, LRRC59, LY6G6F, LYN, LYPLA1, MAPK1IP1L, MAPRE1, MAPRE2, MGLL, MGP, MIF, MLKL, MMP8, MNDA, MOB1B, MPIG6B, MPP1, MPST, MTPN, MYH9, MYL12B, MYL6, MYLK, NAP1L1, NCF2, NCK2, NEXN, NHERF1, NME2, NPNT, NRAS, NSFL1C, NT5C3A, NUDC, OSTF1, OXSR1, PABPC1, PACSIN2, PADI4, PAFAH1B1, PAFAH1B3, PARK7, PARVB, PCBP1, PCBP2, PCYOX1, PDCD10, PDCD6IP, PDIA5, PDLIM1, PDLIM7, PFKP, PFN1, PGK1, PGM1, PIN4, PIP4K2A, PITHD1, PKM, PLEK, PLIN3, PMVK, PNP, PPA1, PPP1CC, PPP5C, PRDX5, PRKAR1A, PRKCD, PRPSAP2, PSMD4, PSMF1, PSTPIP2, PTBP1, PTK2, PTPA, PTPN1, PTPN11, PTPN6, RAB10, RAB11A, RAB14, RAB1B, RAB27B, RAB32, RAB5C, RAB7A, RAB8A, RAB8B, RAC1, RANBP1, RAP1B, RBPMS2, RGS10, RGS18, RHOA, RNH1, ROCK2, RPL23A, RPS12, RSU1, S100A8, S100A9, SAR1A, SCIN, SEC31A, SEPTIN2, SEPTIN6, SERPINB9, SKAP2, SNX3, SRC, SSB, ST13, STAM2, STC1, STIP1, STK24, STK26, STX12, STX7, STXBP2, SUB1, SULT1A1, SUMO2, SYK, SYNCRIP, SYTL4, TACC1, TAGLN2, TAOK3, TBCA, TJP2, TLN1, TMOD3, TMSB4X, TPD52L2, TPM3, TPM4, TPT1, TRIM25, TUBA3C, TUBA4A, TUBB, TUBB1, UBE2L3, UBE2M, UBE2O, UBE2V1, UBXN1, UFC1, UFM1, USP14, VAPA, VAPB, VASP, WAS, WDR44, WIPF1, YARS1, ZYX

Column: 12967_2026_8458_MOESM5_ESM.xlsx-S_Table_9-MG_Improved_Yes_vs_No
Genes (15): ACYP1, ARAP1, ASS1, AZU1, DCUN1D1, HSP90AA1, LCAT, MTPN, MYL12B, NCK2, PPP5C, PRKAR1A, RAB14, UBE2O, YOD1

Column: 12967_2026_8458_MOESM5_ESM.xlsx-S_Table_9-ETTX_Improved_Yes_vs_No
Genes (30): CCL16, CD55, CHGA, CHRDL1, CLINT1, CRYZ, DTD1, EIF4A1, EPB41, FGB, H2AX, HNRNPR, HS1BP3, HSP90AA1, IDH1, NPM1, NPNT, PHGDH, RNH1, ROBO4, RPL9, RPS15A, RPS19, RPS28, RPS3, RPS3A, SVEP1, TXNL1, VAV1, YOD1

Column: 12967_2026_8458_MOESM5_ESM.xlsx-S_Table_10-Boruta_Run_1_protein_name_and_number_of_runs_out_of_100_that_the_protein_was_confirmed_as_important
Genes (35): ACAA1, ACAA2, ADAMDEC1, ANXA11, CCL16, CHL1, CILP2, CKAP5, COL18A1, CPN1, CRKL, CRYZ, EIF4A3, EPRS1, FAM3C, GALNT1, HNRNPF, HNRNPR, LIMD2, LRRC47, MSTN, PPP1CC, PPP1R12A, PRG4, PRKCD, ROBO4, RPS28, RPS3, RPS3A, RPSA, STK24, TKFC, TMOD1, UFM1, VAPB

Column: 12967_2026_8458_MOESM5_ESM.xlsx-S_Table_10-Unnamed_2
Genes (44): APOA1, APOC3, ARHGAP9, CCN5, CD55, CHAD, CHGA, CHRDL1, CLINT1, CPS1, CRYZ, EEF1D, EPB41, FBLN5, FBN1, HS1BP3, HSP90AA1, KIF2A, LGALS3, LRRC47, MMP3, NPNT, P4HB, PCBP1, PCMT1, PFN1, PRPS1L1, PSMF1, PTPN12, RAB14, RAB1B, RACK1, RDX, RNASET2, SELL, SKAP2, SPP2, SPTBN1, STAM2, STX12, SVEP1, TPT1, TUBB4B, UBE2V1

Column: 12967_2026_8458_MOESM5_ESM.xlsx-S_Table_11-PA_comparison_of_predictive_proteins_Top_PA_predictive_proteins_Bottom_ETTX_predictive_proteins_as_measured_in_PA_subjects; 12967_2026_8458_MOESM5_ESM.xlsx-S_Table_12-ETTX_comparison_of_predictive_proteins_Top_ETTX_predictive_proteins_Bottom_PA_predictive_proteins_as_measured_in_ETTX_subjects
Genes (22): ARHGAP9, CCL16, CCN5, CD55, CHAD, CHRDL1, CILP2, FBLN5, GALNT1, HS1BP3, HSP90AA1, MMP3, PCMT1, RAB14, RDX, RNASET2, RPS3, RPS3A, SELL, SPP2, SVEP1, VAPB
